Paper: PMC11748936
Source: Rummagene, which extracts columns of genes from supplementary tables. Genes are given as human symbols even where the study used another organism, and not in the table's order.

Column: jitc-13-1-s001.pdf-0-Target_gene
Genes (7): ARG1 CD163 CSF1R IL10 MRC1 SIGLEC11 TGFB1
